Paper: PMC7999860
Source: Rummagene, which extracts columns of genes from supplementary tables. Genes are given as human symbols even where the study used another organism, and not in the table's order.

Column: genes-12-00418.nxml--Protein
Caption: http://bioinfo.bjmu.edu.cn/lncpro/; accessed on 23 November 2020, the NOVA1 protein may bind to the circUVRAG (**Table 1**)  The NOVA1 protein may bind to the circUVRAGSVMNOVA1CELF3CLK1IVNS1ABPKHDRBS3LSM4MAGOHBPPIL1RBM24SOX6SOX9SPI1WT1ZRSR1
Genes (13): CELF3, CLK1, IVNS1ABP, KHDRBS3, LSM4, MAGOHB, NOVA1, PPIL1, RBM24, SOX6, SOX9, SPI1, WT1
